Gene lists read by software from the paper's tables and supplementary files (Rummagene). Names were converted to human gene symbols, whatever the organism studied; row order is not kept.

Genes (53): S100A4 CD40 TIGIT GSDMD SLC44A3 ADAM12 TLCD1 GSDMC ZNF217 TMEM200C PAM LDB3 IL1B NFIA GJC1 CYC1 HYAL1 ACADSB NLRP3 SLC33A2 RASEF GSDME KDM6B SEM1 EFS IL12RB2 LAG3 TCEA1 AZGP1 KDM4B BTNL2 JPH1 KDELR3 SLC25A38 PLCD1 GPAA1 SLC47A1 CCDC74A SCN8A ASAP1 FAF2 RGS10 RAB31 NLRC4 SEMA3B HDAC4 KAT2B PHF10 CTLA4 CD27 RNF13 HDAC11 FUT3
Column: 12935_2025_4093_MOESM1_ESM.xlsx-Table_S8-Table_S8_Results_of_literature_search_for_potential_biomarkers_related_to_methylation_in_cfDNA_or_ctDNA_of_UM_patients

Genes (71): PHF10 KDM6B BMI1 KIT EIF4E2 CXCR4 PAM EFS CD274 HDAC11 BTNL2 TCEA1 SCN8A RAB31 LAG3 GSDMD IL12RB2 SLC25A38 TMEM200C RASEF HDAC4 SEMA3B HYAL1 DLL3 CCDC74A FAF2 LDB3 ZNF217 KDELR3 S100A4 TLCD1 GPAA1 ADAM12 SLC44A3 RASSF1 NLRP3 PLCD1 JPH1 TNFRSF9 NFIA SLC47A1 FUT3 CD40 CDKN2A SLC33A2 ADGRB1 RGS10 AZGP1 ACADSB IL1B TERT CTLA4 GSDMC EHMT2 MAPK1 MAP2K1 KDM4B TNFRSF18 KAT2B GJC1 ORAI2 ASAP1 TNFRSF4 GSDME PDCD1LG2 CYC1 NLRC4 YAP1 CD27 HAVCR2 TIGIT
Column: 12935_2025_4093_MOESM1_ESM.xlsx-Table_S8-Unnamed_1

Paper: PMC12801463
